Paper: PMC8242083
Gene lists read by software from the paper's tables and supplementary files (Rummagene). Names were converted to human gene symbols, whatever the organism studied; row order is not kept.

Column: 41467_2021_24064_MOESM4_ESM.txt--HSF1
Caption: expression, DNA copy number alteration, gene mutation, and clinical information, was downloaded from cBioPortal (http://www.cbioportal.org/study/summary?id=coadread_tcga_pan_can_atlas_20**1**)  Supplementary Data 1
Genes (628): CREB5, DTX2, IL17RE, SCX, CNTD1, COL1A1, BAG3, OSER1, NPIPB11, CRYGS, FOSB, MAP1LC3B, CATSPER3, OR2K2, GRHL1, PPP1R10, SHISA2, DLX2, HEY1, DBP, CDKL3, ARL14EPL, SLC6A13, FAM209A, CPT1C, NHLH1, TENT5B, LCT, ATP1B2, ZNF519, AOC2, MAFA, ADRB2, CRIP1, DAND5, AHSA1, TEX19, RRAD, ADHFE1, EMP1, GNAI3, HEXIM1, RPL31, SLC45A2, EGR3, MC1R, ANKRD54, LRRC37A3, TCP1, MMRN2, TBR1, ZG16B, H2BC18, KCNJ2, TMEM223, MYLK2, TRIM72, HSPA4L, VWA7, NEU1, LOC101929601, PLAC8L1, MAFB, CSRNP2, H2BC5, H2BC21, TMED6, DLG4, KLLN, LY6G6C, MEFV, CHADL, EPPK1, SSU72, GOLGA6C, ING1, JUNB, RASL11A, ARC, CLDN3, TMEM139, HSPA6, JUND, KBTBD8, NPIPB3, PRDM9, GPR146, TRIM15, ZBTB21, ADAMTS1, ZNF34, MYLIP, ALG12, ADM, MUC1, STRC, HSPA1L, LPAR5, ACSL4, NUDT22, SLCO1C1, CASS4, CETP, KRTAP5-2, OVCH1, FCGRT, ZNF473, SCRIB, ULBP1, CARNS1, LCN10, RUMY3, SNAI1, EFNA2, POTEF, GADD45G, DEFB115, FBXO48, CD14, MOBP, PLVAP, TPD52L2, MRC1, LRRC23, NDRG1, TEX29, OSCP1, EGR4, GLB1L, UBALD2, USP17L5, LMLN, HIPK4, CACYBP, RAB44, KRABD2, NANOS1, FGF18, ZNF597, PRTN3, SERTAD1, TRIML2, SLC26A4, PHEX, BCL6, PLEKHO2, GLUL, RND1, LRRC70, SECISBP2, ZNF394, DNAJC24, SRSF1, SERPINH1, CBX4, TAS2R60, HBEGF, SOX9, TNFSF14, SLC6A3, PLXNA3, NPPC, CD68, UPK1A, ZFAND2A, NRARP, CELSR3, CYP2C18, GARIN4, DNAJB6, RSRP1, TMEM208, IER3, INTS6, MSH4, MUC20, TRIM51, TRIM69, FAM222A, ANKRD10, ASTL, DNAJB1, PRSS55, FAM177B, MTMR11, SMAD7, DEDD2, DHDH, VHLL, ACTRT3, CPEB4, SYN1, AP4B1, TPT1, USP50, NR4A2, EHD1, PCBD2, RASSF9, NPIPB6, FAM161A, HSPA1B, ADGRF4, BCL2L11, BAAT, CRYBA4, IFNE, DNAJB4, FAU, PTGER4, TRIM73, FOXD4L5, EFCAB12, DUSP5, LNP1, ENTPD4, MPDU1, BTK, CCDC30, WDR38, RASA4, FOXD4L6, UCN2, NR4A1, DGKE, CRYAB, CRISPLD2, DNAJC28, GCNA, SLC9A3, ZNF10, ANKAR, TAS2R20, KRT6B, DIO3, PNLDC1, PILRA, PHLDA1, PDZK1, SOCS1, ZNF546, TENT5C, TMEM204, TPSD1, GPANK1, ARHGEF17, SERINC4, LETM2, TCTA, FBXW10, TAS2R10, TAS2R14, CXCL14, TTC21B, DCAF8, ABHD16B, TBX3, STARD5, CDNF, GADD45B, GCNT4, SYF2, SNIP1, DLL4, ENO2, GEM, SPRY4, USP18, PHKG1, SSX4B, ATMIN, MZB1, TSC22D2, B3GALT4, LGALS4, CDKN1A, MRPL18, IER2, KCTD11, HSFX2, TENT5A, NKRF, NXT2, TPI1, IRF1, DUSP8, CNIH2, F13B, CDKL2, NPC1L1, CFL1, RNF151, ZFP36, RAB26, HSPB8, MKNK2, TNF, CCDC144A, KLC1, H2AC16, TLR7, EPM2AIP1, ZNF296, CABYR, ARID4A, GPR50, EDN1, CENATAC, SELPLG, BHLHE41, H4C8, ZNF596, NQO2, CSRNP1, LGALS2, KIF26A, ATOSA, BTBD19, NUTM2D, HYAL1, S100P, FAM227A, FRG2, DCAF4L1, SRRM5, ACER2, SLC8A2, RPS28, CIRBP, NPIPB8, ACTA1, JMJD6, TRMT112, PPP1R15A, PLA2G10, CTSV, OR2B6, ID2, KDM2A, GBX2, GAGE12F, TULP2, KDM5A, UPP1, ZNF610, SRGAP2, CLU, LENG1, POTEJ, HSP90AA1, CCIN, PIK3R3, LSMEM1, ALOXE3, LENG8, THSD1, ACTN3, GPBP1, CHRNB1, USP17L15, NPIPB5, DUSP1, ADSS1, CFP, IFFO1, NXF1, HIBCH, CRELD1, CCDC121, NEDD9, DCLRE1B, ATF7IP2, PFKFB4, LRP2BP, FNDC7, TJP3, ANO8, ARL4D, ARL9, TRPV1, H2AC25, UBE2C, CFAP53, EEF1D, EIF1AD, VCX3B, STARD9, IER5, DNAJB2, ALDOC, TCEAL9, MYL12B, PROCA1, NMB, LDHC, H2AC13, ATP2B3, PHLDA2, H3C10, PRKD2, PRR20B, NPIPA1, PPM1N, TMEM89, RXRA, KLHL15, TRIB1, SLC23A3, EGR1, RPL3L, HBQ1, KLF2, GSTM2, IQCN, GNA15, PNMA8A, LRATD1, SUMO4, EGR2, PPP2R2B, LOC391322, NABP1, HOXB6, RASA4B, AMPD1, AGBL2, ANKRD1, LRRC59, CBY1, H2BC11, NPIPB15, ATF3, MSX1, AOC3, LRRN4CL, CITED2, HES1, EFEMP2, ELF3, ATG9A, LEAP2, CRY2, FUT3, CATSPERH, DDAH2, MAP3K8, ZNF554, PDIA6, UCP3, RND2, PGF, FRZB, RGS2, NR4A3, AKAP5, MCL1, TAS2R30, FOS, TUBB1, PYGM, NFKBIZ, ANKRD61, LENEP, ARID3A, GPR83, LDHAL6A, LRRIQ4, DRD4, RTL5, ADAM32, IDI2, H3C1, SPMIP10, SLC5A5, IER5L, JUN, NPIPA3, PTPN22, TAS2R9, PCID2, BDKRB1, MUC16, DUSP16, SLFN14, SELENOK, GFPT2, ZNF436, TMEM81, FKBP4, FAM25A, DNAJC4, CLK1, H3C13, ARHGEF1, VGF, MXRA8, H2BC15, ABTB2, NGRN, TMEM95, SRD5A1, RHOV, PCMTD2, FBLL1, RASD1, SLC35A2, TMEM31, NBPF14, FOXD4, PTPN6, TRIM74, DUSP10, ZSWIM3, CDKN1C, NOXRED1, C5AR1, TARM1, EID3, ZNHIT2, USPL1, OTUD1, CRABP2, DLX3, FABP3, CDKN2B, MXD1, CGAS, MMP25, TAS2R13, FBXO47, TEX14, ZNF250, PPP1R27, ROPN1L, POU3F1, KLF10, FGF11, CDK5R1, DCUN1D3, GABARAPL1, LAG3, ACTBL2, DNAJA4, TMPRSS9, SYCE2, TSPYL4, BCL2L15, HSPA2, RGS16, HSPA1A, MOGAT3, MFGE8, CYTH2, FRG2C, NUDT4, CASTOR1, ERO1B, OR1B1, NBPF19, GOLGA8A, NUCB1, ANKRD37, ZC3H12A, TMC4, FERMT3, TRNP1, LAMA5, PRX, GDF9, ANKRD36, HSPG2, WBP2, HERPUD1, CHRNA5, GOLGA6L10, OVGP1, FOXL1, PKD1, TSPYL2, RPS20, TPP1, MYO1A, UBA7, ITFG2, PDE4DIP, THOC6, HPX, CSRP2, GPHRA, TIGD3, BTG2, PTK6, RSRC2, APTX, GDF15, LRIF1, APBA3, ANKRD36B, TAMALIN, POLG2, CHRNA7, MAFF, ELAVL3, CDK2AP2, CXCL11, PCSK7, ENGASE, METTL16, SAT1, SPDYA, UBC, CSPG5, H2BC9, KRTAP10-6, PRRT2, ALG1L2, ZNF251, LCN12, HSPH1, SMG1, VAMP1, FOXJ1, INTS2, WEE1, COL7A1, RHEBL1, TMEM88, SEMA4A
